Source: Rummagene, which extracts columns of genes from supplementary tables. Genes are given as human symbols even where the study used another organism, and not in the table's order.

Genes (1491): AAAS AARS1 AARS2 ABCA1 ABCB1 ABCB11 ABCC1 ABCC8 ABCC9 ABCD1 ABCD3 ABHD5 ABL1 ACAA1 ACACB ACAD11 ACAD8 ACAD9 ACADL ACADM ACADS ACADSB ACADVL ACAT1 ACE ACE2 ACHE ACO1 ACO2 ACOX1 ACP1 ACTA1 ACTA2 ACTB ACTC1 ADA ADAMTS13 ADAR ADCY10 ADCY5 ADCYAP1 ADH5 ADH7 ADIPOQ ADM ADPRS ADRB1 ADRB2 AFAP1 AFG3L2 AGA AGER AGL AGPAT1 AGPS AGT AGTR1 AHR AHSP AIFM1 AIMP1 AKAP14 AKAP9 AKR1A1 AKR1B1 AKR1C1 AKR1C3 AKT1 ALAD ALB ALDH1A1 ALDH2 ALDH3A1 ALDH3A2 ALDH5A1 ALDH7A1 ALDH9A1 ALDOB ALG2 ALKBH1 ALOX12 ALOX15 ALOX5 ALOXE3 ALPL AMACR AMBP ANG ANGPT1 ANK2 ANXA2 ANXA5 AOC3 AOX1 AP3B2 AP4E1 APAF1 APEX1 APOA1 APOA5 APOB APOC3 APOE APOH APP AQP1 AR ARFGAP2 ARG1 ARG2 ARHGEF12 ARNT ARNT2 ARSA AS3MT ASL ASNS ASPA ASS1 ATF2 ATF3 ATF4 ATF6 ATF6B ATG9B ATM ATOX1 ATP13A2 ATP1A3 ATP2A2 ATP5F1A ATP5F1B ATP5F1E ATP5MF ATP5MG ATP5PB ATP5PD ATP5PO ATP6V1A ATP6V1B1 ATP6V1E1 ATP7A ATP7B ATPAF1 ATR ATRN ATRX ATXN2 ATXN7 AVIL BACE1 BACH1 BAD BAG3 BAK1 BAX BCAP31 BCHE BCKDHA BCKDHB BCL2 BCL2L1 BCL2L11 BCO2 BCS1L BDKRB2 BDNF BECN1 BIRC5 BLM BLVRB BMP1 BMP2 BMP6 BMP7 BOLA3 BRAF BRCA1 BRCA2 BRIP1 BTD BTK C19orf12 C1QBP C2orf69 C3 C9 C9orf72 CACNA1A CACNA1C CACNA1S CACNA2D1 CACNB2 CALCA CALM1 CALM2 CALM3 CALR CAMK2G CAPN2 CAPN3 CAPRIN1 CARS2 CASP1 CASP2 CASP3 CASP4 CASP7 CASP8 CASP9 CASQ2 CAT CAV1 CAV2 CAV3 CBL CBS CCK CCL2 CCL3 CCL4 CCL5 CCN2 CCND1 CD36 CD40 CD40LG CD44 CDC25C CDC42 CDH5 CDK1 CDK2 CDK4 CDK5 CDKN1A CDKN1B CDKN2A CDKN3 CEBPB CERKL CFHR2 CFHR3 CFI CFLAR CFTR CHAT CHCHD10 CHCHD4 CHEK1 CHEK2 CHERP CHKA CHRNE CHUK CIITA CIRBP CKB CKM CKMT1B CKMT2 CLCN1 CLCN2 CLEC4A CLN3 CLN6 CLN8 CLPX CLTA CLU CNR1 COA8 COASY COL1A1 COL2A1 COL4A1 COL4A2 COMT COQ2 COQ5 COQ9 COX10 COX15 COX17 COX4I1 COX5A COX6B1 COX6B2 COX7A1 COX8A COXFA4 CP CPOX CPS1 CPT1A CPT1B CPT2 CRAT CREB1 CREB3L1 CREBBP CRH CRHR1 CRHR2 CRLS1 CRP CRYAA CRYAB CRYGA CS CSF1 CSF1R CSMD1 CSRP3 CTC1 CTNNB1 CTNS CTSB CTSD CTSK CUL3 CXCL1 CXCL8 CYB5A CYB5R3 CYBA CYBB CYC1 CYCS CYGB CYP11A1 CYP11B1 CYP11B2 CYP17A1 CYP19A1 CYP1A1 CYP1A2 CYP1B1 CYP21A2 CYP24A1 CYP27A1 CYP27B1 CYP2A6 CYP2B6 CYP2C19 CYP2C8 CYP2C9 CYP2D6 CYP2E1 CYP2J2 CYP2U1 CYP3A4 CYP3A5 CYP3A7 CYP4A11 CYP4F2 CYP4F22 CYP51A1 CYP7B1 D2HGDH DAPK1 DARS1 DARS2 DAXX DBH DBT DDAH1 DDAH2 DDB2 DDC DDIT3 DDX3X DECR1 DELE1 DES DHCR24 DHCR7 DHX32 DLD DLG4 DMD DNAH8 DNAJC17 DNM1L DNM2 DNMT1 DNMT3B DONSON DPYD DPYS DRD2 DSC2 DSG2 DSP DSPP DUSP1 DUSP19 DYNLL1 DYRK3 DYSF E2F1 EARS2 ECHS1 ECSIT EDN1 EDNRA EDNRB EEF1A1 EEF2 EGF EGFR EGLN1 EGR1 EHHADH EIF2AK1 EIF2AK2 EIF2AK3 EIF2AK4 EIF2B1 EIF2B2 EIF2B3 EIF2B4 EIF2B5 EIF2S1 EIF4E EIF4G1 ELAC2 ELANE ELAVL1 ELN EMD EME2 ENDOG ENSA EP300 EPAS1 EPHA3 EPHX1 EPHX2 EPO EPRS1 EPX ERBB2 ERCC2 ERCC3 ERCC4 ERCC5 ERCC6 ERCC8 ERN1 ERO1A ESR1 ESR2 ETFA ETFB ETFDH ETHE1 EVA1A EXO5 EZH2 F2 F3 F5 F8 F9 FA2H FAAH FAH FAM120A FAM131A FANCA FANCC FANCD2 FANCG FANCI FARS2 FAS FASLG FASTKD2 FBXL4 FDX2 FDXR FGF1 FGF2 FGF21 FGF7 FH FKBP5 FKRP FKTN FLAD1 FLNA FLT1 FMO1 FMO2 FMO3 FMO4 FMO5 FMR1 FN1 FOLR1 FOS FOSL1 FOXH1 FOXO1 FOXO3 FOXO4 FOXP3 FOXRED1 FRAS1 FTH1 FTL FTO FUCA1 FUS FXN FYN G3BP1 G3BP2 G6PC1 G6PD GAA GABBR2 GAD2 GADD45A GAL GALC GALT GAMT GAN GAPDH GATA4 GATB GATC GATM GBA1 GBE1 GCDH GCH1 GCK GCLC GCLM GDF15 GDNF GFAP GFER GFM1 GFM2 GFPT1 GGA2 GGT1 GH1 GHRL GJA1 GJA5 GJB2 GJC2 GLA GLB1 GLDC GLO1 GLRX GLRX2 GLUD1 GLUL GMDS GMPPB GNAQ GNAS GNE GNPAT GPD1L GPT GPX1 GPX2 GPX3 GPX4 GPX5 GPX6 GPX7 GPX8 GRB2 GRN GRWD1 GSK3B GSR GSS GSTA1 GSTA2 GSTA4 GSTM1 GSTM2 GSTM3 GSTM4 GSTM5 GSTO1 GSTO2 GSTP1 GSTT1 GTPBP3 GUCY1A1 GUCY1A2 GUCY1B1 GUSB H2AX H6PD HACL1 HADH HADHA HADHB HAMP HAO1 HAX1 HBA1 HBA2 HBB HBEGF HBG2 HCN1 HCN4 HCRT HDAC1 HDAC2 HDAC6 HDAC9 HELLS HEPACAM HERPUD1 HEXA HFE HGF HIF1A HJV HMGB1 HMGCL HMGCR HMOX1 HMOX2 HP HPRT1 HRAS HRH2 HSD17B10 HSD17B4 HSD3B2 HSF1 HSP90AA1 HSP90AB1 HSP90B1 HSPA13 HSPA1A HSPA1B HSPA4 HSPA5 HSPA8 HSPA9 HSPB1 HSPD1 HSPG2 HTR1A HTR2A HTRA1 HTRA2 HTT HUWE1 HYCC1 HYOU1 IARS1 IBA57 ICAM1 IDH1 IDH2 IDO1 IDS IDUA IFIH1 IFNG IFT88 IGF1 IGF1R IGF2BP1 IKBKB IKBKG IL10 IL13 IL17A IL18 IL1A IL1B IL1R1 IL1RN IL2 IL2RA IL4 IL6 INPP5B INS INSR IREB2 IRF1 IRS1 ISCA1 ISCA2 ISCU ITGAM ITGB1 ITGB2 ITGB3 ITPR1 IVD JAG1 JAK2 JAK3 JPH2 JUN JUNB JUND JUP KARS1 KATNB1 KCNA5 KCND3 KCNE1 KCNE2 KCNE3 KCNH2 KCNJ2 KCNJ5 KCNJ8 KCNMA1 KCNQ1 KCNT1 KDR KEAP1 KL KLF2 KLF4 KLHL21 KLHL41 KNG1 KRAS KRIT1 L2HGDH LAMA2 LAMP2 LARGE1 LARS2 LBR LCK LCN2 LDHA LDLR LENG8 LEP LHX2 LIAS LIG3 LIPA LMNA LMNB1 LONP1 LOX LPA LPIN1 LPL LPO LRP2 LRPPRC LRRK2 LTF LYRM4 MAF MANF MAOA MAOB MAP2K1 MAP2K2 MAP2K3 MAP2K4 MAP2K6 MAP2K7 MAP3K1 MAP3K5 MAP3K7 MAPK1 MAPK10 MAPK11 MAPK12 MAPK13 MAPK14 MAPK3 MAPK8 MAPK8IP1 MAPK9 MAPKAP1 MAPKAPK2 MAPKAPK3 MAPKAPK5 MAPT MARS2 MAT2A MB MBTPS2 MCCC1 MCCC2 MCL1 MCOLN1 MDH2 MDM2 MECP2 MEFV MEIS1 MET MFN2 MFSD8 MGST1 MICA MICAL1 MICB MICOS13 MIEF2 MIF MIPEP MKKS MLC1 MLYCD MMAA MMAB MMACHC MMADHC MMP1 MMP2 MMP3 MMP9 MMUT MOCS2 MOGS MPO MPRIP MPV17 MRPL12 MRPL3 MRPL39 MRPL44 MRPS14 MRPS16 MRPS2 MRPS22 MRPS23 MRPS25 MRPS28 MRPS34 MRPS7 MRRF MRS2 MSR1 MSRA MSRB1 MSRB2 MSRB3 MT-ATP6 MT-CO1 MT-CO2 MT-CO3 MT-CYB MT-ND1 MT-ND2 MT-ND3 MT-ND4 MT-ND5 MT-ND6 MTFMT MTHFD1 MTHFR MTM1 MTO1 MTOR MTR MTRFR MTRR MTTP MUC1 MUTYH MVK MXRA8 MYBPC3 MYC MYH11 MYH6 MYH7 MYL2 MYLK MYOT NADK2 NAGLU NAGS NAMPT NARS2 NBN NCF1 NCF2 NCF4 NDRG1 NDRG4 NDUFA1 NDUFA10 NDUFA12 NDUFA13 NDUFA2 NDUFA6 NDUFA7 NDUFA8 NDUFA9 NDUFAF1 NDUFAF2 NDUFAF4 NDUFAF5 NDUFAF6 NDUFAF7 NDUFB10 NDUFB6 NDUFB7 NDUFB8 NDUFB9 NDUFC2 NDUFS1 NDUFS2 NDUFS3 NDUFS4 NDUFS5 NDUFS6 NDUFS7 NDUFS8 NDUFV1 NDUFV2 NDUFV3 NEB NECTIN2 NECTIN3 NEIL1 NEIL2 NEU1 NF1 NFE2L1 NFE2L2 NFKB1 NFKBIA NFS1 NFU1 NGB NGF NIPAL3 NKX2-5 NLRP3 NME1 NOA1 NOD2 NOL3 NONO NOS1 NOS1AP NOS2 NOS3 NOSIP NOSTRIN NOTCH1 NOTCH3 NOX1 NOX4 NPC1 NPC2 NPHS1 NPM1 NPPA NPPB NPY NQO1 NR1H2 NR2C2 NR3C1 NR3C2 NRAS NRF1 NTHL1 NTRK1 NTRK2 NUBPL NUDT1 NUPR1 NUTF2 NXNL1 OAT OCLN OCRL ODC1 OGDH OGG1 OLR1 OMA1 OPA1 OPRM1 OPTC OR2W3 OSER1 OSGIN1 OSGIN2 OTC OXA1L OXR1 OXSR1 OXT OXTR P2RY2 P4HB PABPC1 PAH PANK2 PARK7 PARP1 PARS2 PC PCBD1 PCCA PCCB PCNA PCSK9 PDE5A PDHA1 PDHB PDHX PDIA2 PDIA3 PDLIM4 PDP1 PDYN PEAK1 PECAM1 PET100 PEX1 PEX10 PEX11B PEX12 PEX13 PEX14 PEX16 PEX19 PEX2 PEX26 PEX3 PEX5 PEX6 PEX7 PFKM PGD PGK1 PHGDH PHYH PIEZO1 PIK3C2A PIK3CA PIK3CB PIK3CG PIK3R1 PIK3R2 PINK1 PKM PKP2 PLA2G2A PLA2G4A PLA2G6 PLA2G7 PLAT PLAU PLCG1 PLG PLN PLOD2 PLP1 PML PMM2 PNKD PNPLA2 PNPLA4 PNPO PNPT1 POC5 POLG POLR1A POLR1C POLR3A POLR3B POLRMT POMC POMGNT1 POMT1 POMT2 PON1 PON2 POR PPARA PPARD PPARG PPARGC1A PPIA PPIB PPIF PPIG PPOX PPP1CB PPP1R12A PPP1R15A PPP5C PPT1 PRDX1 PRDX2 PRDX3 PRDX4 PRDX5 PRDX6 PRF1 PRKAA1 PRKAA2 PRKAB1 PRKACA PRKAG2 PRKCA PRKCB PRKCD PRKCG PRKCI PRKCZ PRKD1 PRKDC PRKG1 PRKN PRKRA PRL PRNP PRORP PROX1 PSAP PSAT1 PSEN1 PSEN2 PSIP1 PSMA7 PTCD1 PTCD3 PTEN PTGIS PTGS1 PTGS2 PTK2 PTK2B PTPA PTPN1 PTPN11 PTPN3 PTPRC PTPRU PTS PUS1 PXN PYCR1 PYCR2 PYGM QDPR QRSL1 RAC1 RAD51 RAF1 RARA RARS1 RARS2 RB1 RBMS3 RBX1 RCAN1 RDH12 RELA REN RETN RGS6 RHEX RHOA RIMS1 RLBP1 RMND1 RNASEH2A RNASEH2B RNASEH2C RNASET2 RNLS ROCK1 RPA1 RPE65 RPH3A RPIA RPS27A RPS6KA3 RPS6KA4 RPS6KA5 RPTOR RRAGA RRM2B RUNX2 RXRA RYR1 RYR2 S100A8 S100A9 S100B SAMD11 SAMHD1 SCARA3 SCARB1 SCD SCLT1 SCN1B SCN4B SCN5A SCO1 SCO2 SCP2 SDHA SDHAF1 SDHAF3 SDHAF4 SDHB SDHC SDHD SELE SELENON SELENOP SELP SEMA6A SERAC1 SERP1 SERPINA1 SERPINE1 SERPINF1 SERPINH1 SESN1 SESN2 SETD2 SFPQ SFXN4 SGCA SGCB SGCG SGK1 SHC1 SIGMAR1 SIRT1 SIRT2 SIRT3 SIRT6 SLC12A1 SLC12A6 SLC16A2 SLC17A5 SLC19A3 SLC1A1 SLC1A2 SLC1A3 SLC1A5 SLC22A5 SLC25A1 SLC25A12 SLC25A13 SLC25A20 SLC25A26 SLC25A3 SLC25A33 SLC25A4 SLC25A40 SLC26A4 SLC2A1 SLC2A4 SLC37A4 SLC4A1 SLC4A11 SLC4A7 SLC6A15 SLC6A3 SLC6A4 SLC6A8 SLC7A1 SLC7A11 SLC7A7 SMAD2 SMAD3 SMAD4 SMN1 SMPD1 SNCA SNIP1 SNTA1 SNX3 SOD1 SOD2 SOD3 SOX10 SP1 SPART SPG11 SPG21 SPP1 SPP2 SPR SQSTM1 SRC SREBF1 SREBF2 SRXN1 SST STAR STARD9 STAT1 STAT3 STEAP1 STEAP2 STIP1 STK24 STK25 STK38L STK39 STK4 STUB1 STX11 STXBP2 SUCLA2 SUCLG1 SUMF1 SUOX SURF1 SYK SYVN1 TAC1 TACO1 TACR1 TAFAZZIN TALDO1 TAMM41 TARDBP TARS2 TAT TBC1D24 TBX5 TCIRG1 TECRL TEFM TEK TERT TF TFAM TFB1M TFRC TGFB1 TGFB2 TGFB3 TGFBR1 TGFBR2 TGM1 TGM2 TH THBD THBS1 TIA1 TIMM22 TIMM50 TIMP1 TJP1 TK2 TLR2 TLR4 TMED7 TMEM126B TMEM161A TMEM43 TMEM65 TMEM70 TMPO TNF TNFRSF1A TNFRSF1B TNFSF10 TNFSF11 TNNI3 TNNT2 TNPO1 TP53 TP53INP1 TPH1 TPM1 TPO TPP1 TRAF2 TRAF6 TRAP1 TRDN TREM2 TREX1 TRIM21 TRIM32 TRIM63 TRIT1 TRMT10C TRMT5 TRMU TRPA1 TRPM2 TRPM4 TRPV1 TRPV4 TSC2 TSEN54 TSFM TSPO TTC14 TTC19 TTN TTPA TTR TUBA1B TUBA8 TUBB2B TUBB4A TUFM TUG1 TXN TXN2 TXNIP TXNRD1 TXNRD2 TYMP TYR TYROBP UBB UBC UBR4 UCHL1 UCN UCN2 UCP1 UCP2 UCP3 UGT1A1 UGT1A6 UNC13A UNC13D UNG UQCC1 UQCR10 UQCRFS1 UQCRQ USP10 VARS1 VARS2 VASP VCAM1 VCL VCP VDAC1 VDR VEGFA VHL VIM VIP VPS11 VPS13B VRK1 VWF WAS WDR87 WFS1 WNT1 WRN XBP1 XDH XPA XPC XRCC1 YARS2 YBX1 YME1L1 YWHAE YWHAZ ZAP70 ZFAND1 ZFP36
Column: pone.0360537.s002.csv--genes_with_a_Relevance_Score_8_from_the_GeneCards_database

Genes (603): A2M ABCA5 ABI2 ABI3BP ABTB1 ACO1 ADIRF ADISSP AGL AGPS AHI1 AKR1A1 AKR1B1 AKR1C1 AKR1C2 AKR1C3 ALDOC ANGPTL2 ANGPTL5 ANKRA2 ANKRD37 ANO10 ANO6 ANP32A AP5Z1 APOD APOO ARAP2 ARG2 ARHGDIB ARID5B ARL4A ARL6IP1 ARPC1A ASPN ATF3 ATF7IP2 ATG14 ATIC ATOSA ATP5MC3 ATP9B AZI2 BAG3 BAIAP2 BARX2 BCL2A1 BCS1L BDH2 BDNF BEX2 BEX5 BIRC3 BMAL1 BORCS8 BRCC3 BRD1 BRD8 C17orf75 C1QTNF4 C1orf56 C2orf68 C9orf85 CAB39L CACYBP CALM3 CAMK1 CAV1 CBR3 CCDC117 CCDC124 CCDC28A CCDC51 CCDC59 CCL2 CCL20 CCL3 CCL4 CCN2 CCNB1IP1 CCNG2 CCNL1 CD109 CD14 CD302 CDA CDC42EP4 CDKN1C CDKN2B CDO1 CEMIP2 CENPC CERS6 CFAP68 CFLAR CHAC1 CHADL CHCHD10 CHCHD6 CHD2 CHMP1B CHORDC1 CHRDL2 CISD3 CKB CKS2 CLEC11A CLEC3A CLK1 COCH COL11A1 COL11A2 COL12A1 COL16A1 COL1A2 COL27A1 COL5A1 COL9A1 COL9A2 COLEC12 COQ9 CORO1B COXFA4L3 CPAMD8 CPLANE1 CREB5 CREBRF CRIP1 CRIP2 CRISPLD2 CRY1 CSF1 CSKMT CSPG4 CWC25 CWF19L2 CXCL1 CXCL2 CXCL3 CXCL8 CYB5A CYBA CYC1 CYP1B1 CYP3A5 CYP51A1 CYTL1 DDAH2 DDX3Y DDX5 DEDD2 DENND4A DEPP1 DGKE DIO3 DIP2A DIPK2A DLC1 DLX5 DMAP1 DNAJA1 DNAJA4 DNAJB1 DNAJB4 DNAJB6 DNAJB9 DPY19L3 DSEL DTYMK DUSP6 DYNC1I1 EBNA1BP2 ECM2 EDIL3 EEF2KMT EFHD1 EID1 EIF1B EIF2AK4 EIF2B3 EIF4EBP1 EMG1 EMP1 EPB41L2 EPC1 ERO1B ERVK3-1 ETHE1 ETNK1 EXOSC5 EZR F5 FAM180A FBLN7 FBXO30 FCER1G FERMT1 FGF1 FIBP FKBP9 FNBP1 FNIP1 FOS FSCN1 FSTL3 FXR1 G0S2 GABARAPL1 GABPB1 GADD45A GADD45B GADD45G GCH1 GIGYF1 GJA1 GLDN GMDS GMPPA GMPPB GPC1 GPRC5C GPSM1 GPT2 GPX3 GSN H1-4 H4C3 HAPLN3 HAS2 HAUS1 HAX1 HBA2 HBB HBEGF HBP1 HDDC3 HECA HERC4 HILPDA HMGCS1 HNRNPH1 HSD17B10 HSPA1A HSPA1B HSPA2 HSPA6 HSPB1 HSPB8 HSPE1 HSPG2 HSPH1 HYI IBSP ID3 IER5 IFI16 IFI35 IFITM1 IFITM2 IFITM3 IFNAR2 IFRD1 IGFBP2 IGFBP3 ING5 INO80D INTS6 IP6K2 ITGA10 ITIH5 JMJD1C JMJD6 JMY JOSD1 JUN JUND KANSL1 KANSL1L KDM6A KHDC4 KIF9 KLF2 KLHL24 KLHL5 LAMA4 LAMP1 LCN2 LDLRAD4 LENG8 LMF2 LMNB2 LOX LOXL2 LRIF1 LRRC75A LUC7L2 LUC7L3 MAF MAFG MAGI2 MAP1LC3A MAP2K2 MARCKSL1 MBD5 MBD6 MBIP MBNL2 MEF2C MEF2D METTL14 MKNK2 MLF1 MLX MMP13 MMP14 MOK MRC2 MRNIP MRPL12 MRPL18 MRPL3 MRPS25 MSMO1 MSMP MT-ATP8 MT1A MT1E MT1F MT1G MT1H MT1M MTAP MTCH2 MTHFS MTIF2 MTUS1 MXRA8 MYADM MYG1 MYSM1 N4BP2L2 NAA10 NAA16 NAA38 NABP1 NABP2 NBL1 NDP NDUFA8 NDUFB8 NDUFS6 NDUFS8 NDUFV1 NDUFV2 NET1 NFATC2 NFIA NGF NHERF2 NHLRC3 NIT1 NLRP1 NME1 NME3 NME6 NMRAL1 NOP53 NOS2 NPC1 NPDC1 NPR2 NQO1 NR4A2 NSUN6 NTN1 NXF1 OBI1 OGN OGT OLA1 OSBPL1A PAN3 PARP1 PAXBP1 PCBD1 PCDH9 PCF11 PCOLCE PDCD4 PDGFC PDGFRL PDK4 PDXK PEA15 PEAK1 PELI1 PENK PER3 PERP PFKFB3 PHB1 PHF1 PHGDH PHTF2 PHYH PID1 PIK3CB PIR PKD1 PLAAT3 PLAT PLEKHA4 PLEKHH2 PLEKHM1 PLEKHO1 PMEPA1 PNISR PNPO POGLUT3 POLR1G POLR3K PPARA PPM1K PPP1R10 PPP1R15A PPP1R15B PPP1R3C PPP6R2 PRDX3 PRG4 PRMT1 PRP4K PRXL2C PSAT1 PSME2 PTGES2 PTGR1 PUM3 PXYLP1 PYCR1 RAB8B RABGAP1L RAI14 RAMP1 RARB RASD1 RBM12B RBM39 RBP4 RELL1 RELT REX1BD RFX1 RHOB RIC3 RIDA RIPK2 RLF RNASEH2C RNASEK RNF103 RNF149 RNMT RNPC3 RPL34 RPS27 RSBN1 RSPO2 RSPO3 RSRC2 RSRP1 RSU1 RUVBL1 RUVBL2 RWDD2B S100A3 SASH1 SCML1 SCRN1 SDC2 SEMA3E SERINC1 SERPING1 SERPINH1 SERPINI1 SGCD SH3PXD2B SIAH1 SKI SKIL SLC12A2 SLC16A10 SLC16A4 SLC25A11 SLC25A4 SLC25A5 SLC30A7 SLC35E4 SLC38A2 SLC39A10 SLC40A1 SLPI SLX9 SNAI1 SOD2 SPARC SPP1 SPR SQOR SRGN SRM SRPK1 SRRD SRSF5 SRSF7 SSPN SSRP1 STAT1 STN1 SULF1 SULF2 SUN2 SYF2 TAF1D TALDO1 TARS3 TAX1BP3 TBC1D15 TCEAL2 TCEAL6 TDG TGFBI THAP2 THAP4 THBD THBS1 THBS4 TIPARP TLCD1 TLE4 TMBIM1 TMEM107 TMEM120B TMEM141 TMEM259 TMEM87B TMSB10 TNFAIP6 TNFAIP8 TNFRSF10D TNP1 TOB1 TOP1 TPM1 TRA2A TRA2B TRAF1 TRAPPC1 TRIB3 TRIM38 TSC1 TSC22D2 TSC22D3 TSEN15 TSPYL2 TST TTI2 TUBA1B TUBB TUBG1 TXNDC16 UBC UBE2D1 UBN2 UBXN7 UCHL5 UGGT2 ULBP2 ULK1 UPF2 UPP1 UQCC5 UROS USP13 VCAN WNT7B WSB1 WWP2 YPEL5 ZBTB10 ZBTB6 ZC3H8 ZCCHC3 ZDHHC20 ZFAND2A ZFC3H1 ZFP36 ZFTRAF1 ZMYM5 ZNF207 ZNF385B ZP3 ZRANB2
Column: pone.0360537.s003.csv--gene

Genes (42): BDNF BMP2 CCL2 CCL3 CCL4 CCL5 CCND1 COL2A1 CP CSF1 CXCL1 CYBA DSC2 DSP FGF1 FGF2 GAL HBA1 HBA2 HBB HSPA5 IL1B IL1RN JAG1 KCNMA1 LCN2 LOX PSAT1 RIMS1 S100A9 SCD SERPINA1 SERPINE1 SPP1 STK38L TF TGFB1 TGM2 THBS1 TNF TPM1 VEGFA
Column: pone.0360537.s004.csv--gene

Genes (7): CCL4 CSF1 CYBA HBB LCN2 LOX SPP1
Column: pone.0360537.s005.csv--LASSO_Gene

Genes (5): CCL3 CYBA FGF1 PSAT1 SPP1
Column: pone.0360537.s005.csv--SVM_RFE_Gene

Genes (7): CSF1 CYBA FGF1 HBA2 LOX PSAT1 SPP1
Column: pone.0360537.s005.csv--XGBoost_SHAP_Gene

Paper: PMC13712592
